Gene lists read by software from the paper's tables and supplementary files (Rummagene). Names were converted to human gene symbols, whatever the organism studied; row order is not kept.

Genes (5): CD4, CD24, CD86, IL3RA, NCAM1
Column: ijms-17-01316.nxml--Violet_405_nm
Caption: evaluated. The DIoB assay was designed in a modular system comprising 12 different panels (**Table 1**)  Overview of the 12 staining panels each dedicated to a specific cell type which is indicated by individual colors. Laser and filter settings as well as the applied fluorochromes which are coupled to the monoclonal antibodies that are directed against the antigens listed beneath are depicted. The panels examine T cells (red: P01–P03, P05h), B cells (green: P04, P05), NK cells (blue: P06, P07), monocytes (brown: P08), neutrophils and eosinophils (pink: P09), basophils and dendritic cells (violet, P10) as well as circulating non-leukocytes (yellow: P11). The last panel (P12) contains counting beads and antibodies directed against several major cells to determine the absolute cell count for all identified subsets755/LPAPCH7CD38CD183CD152CD279CD314CD159aCD80CD1cCD34

Genes (6): KLRD1, CD69, CD5, PTPRC, APC, CD83
Column: ijms-17-01316.nxml--Unnamed_4

Genes (7): CD38, PDCD1, CD80, CD34, KLRK1, CTLA4, CXCR3
Column: ijms-17-01316.nxml--Unnamed_5

Paper: PMC5000713
